Paper: PMC5036696
Source: Rummagene, which extracts columns of genes from supplementary tables. Genes are given as human symbols even where the study used another organism, and not in the table's order.

Column: ijerph-13-00863.nxml--Gene
Caption: DBP (adjusted odds ratio (AOR) = 2.22, 95% CI = 1.53–3.24, p < 0.0001) (**Table 2**)  Association of selected T2DM-related SNPs with T2DM riskOR (95% CI)FAF1GCKRMGLLIGF2BP2ARL15CDKAL1POU5F1-TCF19VEGFAJAZF1SLC30A8CDKN2BCDC123/CAMKIDHHEXTCF7L2DCDC2CD4A/BFTOMAF/WWOXSLC16A11
Genes (15): DCD, SLC30A8, SLC16A11, IGF2BP2, HHEX, GCKR, FAF1, FTO, ARL15, CDKN2B, VEGFA, TCF7L2, JAZF1, CDKAL1, MGLL
